Gene lists read by software from the paper's tables and supplementary files (Rummagene). Names were converted to human gene symbols, whatever the organism studied; row order is not kept.

Genes (34): GABRA3, KCNJ15, SLC22A12, SLC5A10, SLC6A18, GABRB1, P2RX1, KCNJ8, CACNG3, GABRG1, P2RY13, SLC22A11, P2RY2, KCNJ13, SLC22A7, EDNRB, GABRD, AQP3, SLC6A3, GRIA2, GPR37, EDNRA, CACNG4, SLC22A8, P2RX4, P2RY10, P2RY11, P2RX5, P2RY14, SLC5A6, HTR2B, SLC1A7, SLC6A13, SLC22A4
Column: 1472-6750-11-35.nxml--Proteins
Caption: 3A, the 29 MPs tested showed better synthesis efficiency than GFP (not shown, 4.4 μg/**1**)  Yield, association rate and solubility of synthesized membrane proteinsItga1#KCNJ8KCNJ13KCNJ15P2RX1P2rx2#P2RX4P2RX5GRIA2CACNG3CACNG4GABRA3GABRB1GABRDGABRG1Glra1#AQP3EDNRAEDNRBGPR37HTR2BP2RY2P2RY10P2RY11P2RY13P2RY14SLC1A7SLC6A3SLC6A13SLC6A18Slc18a2#SLC22A4SLC22A7SLC22A8SLC22A11SLC22A12Slc5a1#SLC5A6SLC5A10Slc7a1#

Paper: PMC3090341
